Gene lists read by software from the paper's tables and supplementary files (Rummagene). Names were converted to human gene symbols, whatever the organism studied; row order is not kept.

Genes (14): BARD1 METTL14 VEGFA FTO ICAM1 YTHDF3 ALKBH5 ARG1 VCAM1 METTL3 MXD1 YTHDF1 YTHDF2 MRC1
Column: thnov15p5481s1.pdf-1-Antibody

Paper: PMC12036877
